Paper: PMC8236117 (part 2 of 5)
Gene lists read by software from the paper's tables and supplementary files (Rummagene). Names were converted to human gene symbols, whatever the organism studied; row order is not kept.

Column: CTM2-11-e462-s003.xlsx-Table_S8-Unnamed_7
Caption: cells (RGS5+, PSOTN+, and PDGFRA+ fibroblasts) were further analyzed (Figures 6A, S6, and Table **S8**)  Supporting Information  Click here for additional data file
Genes (874): HDLBP, LGALS1, SLC44A1, ETS1, ARL4C, IL33, RRBP1, SMOC2, IER5, RPL36, TRAM1, HBEGF, VCAN, CHIC2, SPRY1, MGP, ID3, IFI6, ERRFI1, ITGA7, ITM2C, ARLN, RTN4, COL6A3, PLEKHA5, MITF, CELF2, NOTCH3, ALDOA, UBA2, TBX2, BMP4, SLC25A3, S100A6, CAMK2N1, FLRT2, MAF, FKBP14, SH3KBP1, CD55, PTK2, ARHGEF7, ACKR3, LRRFIP2, TPST1, NAMPT, COXFA4L2, ADAMTS2, LEPR, GLT8D2, SERPINE2, WSB1, NASP, PRKG1, KLF6, NAP1L1, ATP5MC2, TCF21, MYL12A, SYTL2, TGFBR3, MTHFD2, CAP1, F2R, BNIP3L, PDLIM7, PXN, C1R, TTC3, KLF9, HCFC1R1, CSNK1E, CDC42EP1, MOCS1, SDCBP, ABI3BP, OLFML2A, TNS1, HIGD1B, HEXIM1, FKBP9, SELENOP, ARRDC3, PRSS23, ENC1, HTRA3, RAPGEF2, CSPG4, ZFHX3, HSPA1B, CRYAB, EDNRA, B3GNT2, FBLN1, TGFBR2, MOB1A, CPE, ACTG1, FBLN5, RBPMS, CCNL1, H3-3B, GFPT2, PCOLCE, CYSTM1, HNRNPA3, ATP6V0E1, COL10A1, TMEM47, RAI14, ZNF106, ARHGEF12, NR2F1, PAG1, PRKAR1A, LAMP5, GXYLT2, ATP1B3, SLCO3A1, IGFBP5, PIM1, PTPRG, LRRFIP1, PLOD2, MXRA7, APCDD1, ILK, CLIC4, ADAMTS4, TRIO, GFRA1, PAM, COL3A1, CHN1, QSOX1, CFI, RGS2, MSRB3, GASK1B, CFD, MYO1B, PAMR1, PDGFA, TGFB3, C11orf96, MT1X, ABCA8, OLFML1, TPM4, TPM3, ARL6IP5, COL12A1, RAP2A, TCEAL3, SEC61G, TMBIM1, SH3BGRL3, OS9, CHMP3, THY1, SPRY4, COX7A2, ARPC2, MYH9, MAN1A1, CEBPD, HSPA1A, ATP5F1E, DCAF7, CDC5L, SFRP2, ARPC1A, MXRA5, FAM13A, PDLIM1, MYLK, PXDN, ENTPD1, SSRP1, GLIPR1, ERGIC1, CLDN11, GSTM5, TJP1, RGS5, CFH, IGFBP4, CALU, ANXA2, PDLIM3, CSRP1, ARID5B, CNN2, AHNAK, SERPING1, ADD3, C1orf21, MAPRE2, CD63, NUDT4, EPAS1, TXNIP, STOM, SEMA5A, HAND2, GAS7, CDH6, EMP1, CYB5A, SH3PXD2A, FRMD6, TOB2, PDK4, SLIT2, PARVA, CRTC3, ATF4, LRP1, PEA15, NEURL1B, SAMHD1, USP53, KIAA0040, YBX1, RPLP1, SH3BP5, TPPP3, CCN1, PID1, RNF7, PTEN, ENPEP, ALDH2, GOLM1, MAP3K7CL, DKK3, JAG1, CAPZB, ABCA6, APOL1, CLMP, ROCK1, FTL, MDK, LOXL1, CSTB, NIBAN1, VEGFB, YPEL5, REEP3, KIF5B, HNRNPA1, JUNB, LASP1, ITM2A, CHD4, NTRK2, GAS1, VIM, HEYL, PLPP3, CDC42EP4, ASAH1, C7, LPP, CYGB, OMD, HSPB6, C1orf198, TPP1, HOPX, SESN1, RPS27L, NID1, LTBP2, ARID1A, CACNA1H, APLP2, TPM1, STK17B, C1QTNF1, NES, MID1, NUCLEOLIN, CBLB, NR2F2, SPARCL1, PLTP, PDGFRL, CAVIN1, CHST2, C1S, MYL9, TBC1D1, MYH10, SORT1, S100A13, CLEC2B, SCARA5, FMOD, CCDC102B, FBXO32, TUBB6, EIF4G2, CHSY1, PPP1R15A, GNAS, SSR2, CD151, RAB11B, MT2A, SPON2, HOXB2, VASP, CPXM1, SPEN, SOD2, THBS1, ASPN, ADGRF5, PXDC1, OGN, SERPINE1, ID4, SUMO3, JADE1, PKM, SSPN, DLC1, EZR, A2M, ADGRA2, ELN, BASP1, CYP1B1, MEF2D, PNRC2, SH3BGRL, RSPO3, TNFRSF12A, HES1, CAB39L, PPIA, GSTO1, ARPC1B, BRD2, ATF3, CTSC, FGF7, MFGE8, LAMB1, NFIA, MFAP4, MEST, RGCC, MPZL1, HSP90AB1, FCGRT, NCK2, SLC1A5, ZBTB7A, ANKRD10, SLC38A11, TMSB10, TMEM119, NUPR1, OLFML3, ANGPTL2, TAGLN, LAMA2, STAT2, LDHB, KIRREL1, KANK2, PPIB, LAMA4, VEZF1, S100A16, ATP2B4, DEK, TPM2, LAMC1, FILIP1, LGALS3, MEIS1, FN1, TUBA1A, RND3, SERTAD1, TIMP2, KLHL23, PRELP, COPZ2, CPM, PPP1R12A, GNG11, MMP11, PLXDC1, SVIL, ACTR3, GLIPR2, BBX, NFKBIZ, MMP14, MYL12B, ADCY3, ATP5F1A, RUNX1T1, TLN1, LOXL2, COL6A2, KLF2, SET, ITGA1, NNMT, PPP1R12B, SMIM14, RAB8B, UTRN, MAP1B, UGDH, COL18A1, GAPDH, ABL2, ACTA2, SPARC, COL4A2, OSTC, GSN, GLUL, TINAGL1, DSE, SMARCA2, SVEP1, MRC2, FNDC1, NDRG1, TMEM43, LIMA1, HEXB, SYNPO, MMP19, LRRC32, SEMA3C, UAP1, MCAM, FIBIN, MPRIP, CBX4, H3-3A, PMEPA1, RASD1, NBL1, PDE3A, EFEMP1, ATRAID, DPYSL3, SH3D19, PDGFC, TMT1A, SAT1, ANO1, MICAL2, STEAP1, CD99, CTHRC1, HTRA1, DYNLT3, AEBP1, SERPINA3, LTBP1, PRNP, UACA, BST2, COL6A1, EFHD1, PIK3R1, MYC, NTM, RHOBTB3, B4GALT1, FGFR1, DUSP1, AKT3, WEE1, RRAS, AOC3, ISLR, INHBA, PDLIM5, FILIP1L, PEAK1, KCTD12, TSC22D3, SLC25A6, F3, GUCY1A2, MYH11, MEDAG, NRK, TMSB4X, YWHAB, ANK2, BCL9L, UBB, PCF11, RABGAP1, NFE2L1, MFAP5, LAMA5, CCDC71L, COL8A1, DCN, LIX1L, RPA2, HSP90AA1, CSRP2, ADAM33, PARM1, NFIX, CALM2, P4HA2, MAN1A2, FGF1, PTMA, TOMM20, CTSK, NR4A1, ZBTB38, TMEM176B, SLC25A5, INPP4B, ABLIM1, HSPG2, TOB1, EPB41L2, GPX8, TUBB, IGF1, NPC2, TMEM98, PCSK5, ZFAND5, PACSIN2, UNC5B, BTG1, CLIC1, GREM1, PLPP1, ZYX, SH3PXD2B, SGCD, ENAH, OAF, AXL, ASAP1, EPS8, BNC2, SERPINF1, DPT, CBX6, ANXA5, CCN5, PGRMC2, GUCY1B1, DSTN, MMP2, MSN, P4HA1, ACTB, TMBIM6, RNF152, PCBP1, VCL, NFE2L2, CALM1, IGFBP6, ITGBL1, CCDC3, PI16, CCN2, APOLD1, HEG1, GPC3, ADAM12, ARHGEF17, H1-0, CREG1, PDGFRA, TMEM176A, ADAMTS12, ARF4, CYBRD1, CLEC11A, ADH1B, COL14A1, TNC, SYF2, PODN, RBM3, NUCB2, CST3, DAB2, LMCD1, CRABP2, LOX, SMC6, TAX1BP1, PDGFRB, IL32, PTP4A3, VGLL3, ARHGDIB, SEPTIN7, SNX9, APH1A, FAP, COL5A1, HIPK2, ATP5F1B, PABPC1, RASAL2, GUCY1A1, ADAMTS1, ARHGAP21, B2M, CKAP4, TMED10, NFKBIA, TMEM45A, NREP, COL5A3, POSTN, GJA1, ANTXR1, NDRG2, CTSL, ZCCHC24, RCAN2, FBLN2, SGK1, TUBA1B, KDSR, OAZ2, S100A10, IGSF10, TENT5A, ATP2A2, COL15A1, FLNA, RSU1, S100A11, LGALS3BP, ROCK2, UCHL1, OLFML2B, CHRDL1, YWHAZ, DYNC1LI2, PPDPF, PLXDC2, ANGPT2, VMP1, MARCKSL1, ID1, FSTL1, SPON1, CLU, COL4A1, RAB13, SYNE2, GLIS2, RAC1, BGN, COL5A2, IRAG1, CITED2, EHD2, S1PR3, COL1A1, GNB1, NFIB, GPC6, RCN3, SCPEP1, PDGFD, ZFP36, NDUFB2, ACTN1, IGFBP7, FTH1, ZNF503, SFRP1, HSPB1, SRPX, LSAMP, MEF2C, SPART, SLC19A2, GPNMB, LDHA, H2AJ, FGL2, RBBP6, GJC1, EBF1, COL1A2, MT1E, LMOD1, IL6ST, SOX13, CFL1, FZD1, FOXO1, CTSB, CYTH3, FAT1, ACTR2, TFPI, PRRG3, SERPINH1, CDH11, CCDC80, COL16A1, ANP32B, APOD, FBN1, C1orf54, PTGIS, ZEB2, BICC1, TMEM204, MLLT6, SDC2, CAV2, LHFPL6, NFASC, NEGR1, CRIM1, FBLIM1, CILP, SUGCT, ITGA11, THBS2, PPIC, FHL2, NIBAN2, TACC1, ACTG2, KCNMB1, LRRC17, HAPSTR1, PDE1A, ZEB1, VEGFA, MXRA8, SLC12A2, FOS, CTSF, FOXO3, PROS1, ZMIZ1, CRIP2, BAG3, FKBP5, IL1R1, PLS3, ITGB1, CREB3L1, PSAP, PACS1, YAP1, CTSH, CLMN, ZFP36L2, ANP32A, MLXIP, MESD, KTN1, CD302, EDIL3, ITGAV, MAP4, OST4, CD9, ADAMTSL4, ABI2, CD46, LBH, ANXA1, TCEAL4, PLOD1, SFRP4, CD34, COLEC12, PPP3CA, MAGED2, NPTN, ING1, FAM180A, GABARAPL1, CDKN1A, GSTM3, DPYD, PBX1, IER3, MARCKS, TCF4, TLE1, MYO1D, TRAK1, JAK1, DPYSL2, PICALM, SNED1, PRDX4, ECE1, SLIT3, ITIH5, ARPC5, PHLDA1, PLAGL1, TRPC6, SPTBN1, NDUFS5, PLCE1, PMP22, BCL6, MIDN, FOSB, SULF1, COXFA4, SMIM3, ID2, ANGPTL1, CALD1, TIMP1, TSHZ2, ACTN4, CCL2, ITGB5, RHOQ, HIP1, DDIT4, FOXC2, PFN1, CAV1, LUM, GEM, CDH13, PDPN, KIAA0930, PALLD, RARRES2, CXCL12, SERF2, VAT1, TGFBI, C3, H2AZ1, AMOTL2, SSR3, RCSD1, MYLIP, PLSCR4, ARHGAP1, KLF4, FRZB, RHOB, EPB41L1, MYL6, P4HB, CAMTA1, WDR1

Column: CTM2-11-e462-s006.xlsx-Epithelial_biomarkers-Table_S3_The_differentially_expressed_genes_between_the_3_identified_epithelial_cells
Caption: to the expression levels of canonical biomarkers (Figures 2A, 2B, 2C, S2A and Table **S3**)  Supporting Information  Click here for additional data file
Genes (2206): MTA1, HSPG2, LGALS3BP, HNMT, DGKH, KCNK1, SSH1, PI3, LITAF, CDC42EP1, ATP5PB, PSAP, MGAT1, RUSC1, PTP4A1, MIS18A, KLF11, PSPC1, PPP1R1B, SHC1, IFITM3, EIF4H, DSG2, PMAIP1, ST14, ARL1, UTP11, ANXA3, IL4R, UBAP2, PIGR, TBC1D24, TRIM29, SULT1E1, CA12, KBTBD2, BRI3, IER5L, SEPTIN3, IGF2, SCGB2A1, PLD3, TLNRD1, KDM5C, GSTP1, GNG8, SDCBP2, CRIP2, TMBIM1, MCL1, HNRNPF, ARHGDIA, URI1, CCDC34, VBP1, MAFF, MAGOH, ZFP91, MRPL51, SERPINE2, SYBU, CDKN1C, ETS2, RPS9, KLK11, ABCC1, PDK4, TMEM214, LCN2, GPNMB, CENPU, ATP6V0D1, RPSA, RNF149, RPA2, CNOT7, GDI1, HOOK3, VDAC2, KLF6, SLTM, PLOD2, SERTAD1, KRT17, IL13RA1, SSBP3, POLR3K, SRSF8, RBPMS, DNAJB6, HEBP2, AK4, CS, SLBP, KLF4, TMPRSS4, SFN, B3GNT2, RRAGD, ADAM9, NT5C, C6orf132, YWHAG, EGLN3, PLAAT3, RSRC1, SLC50A1, GLO1, CEBPG, CAPN8, SMARCA5, SLC25A3, WLS, HSP90AA1, RPL35A, BRD2, RPL18A, CHMP1A, SLC16A3, RERE, PPP3R1, SHTN1, JARID2, FBLN1, FOXP1, PTGFRN, MAFB, RHOB, RHAG, CLIC4, GLG1, RFC2, TUBB, CLDN4, TUBA1C, BTF3L4, ARL6IP6, SLC6A6, CABP7, GNA13, ELAVL1, ANKRD37, ANAPC16, MSN, ZFP36L1, CEP170B, ACTR2, JUN, CSRNP1, CCL20, EIF1B, MAPK6, RNPS1, LSM3, BTG1, PLOD1, EPHX1, PNRC2, CPSF6, DNAJB1, MZT1, OLA1, MICALL2, LPCAT4, MUC1, TRIM24, EIF5, AKR7A3, TNFRSF10D, RBPJ, RPS27A, ADGRG1, NAV2, IL18, NCAM1, CHEK1, PTBP1, DDX46, CD81, MLPH, TRIR, SF3B4, SOX4, TSPAN7, SLC29A1, BNIP3, DUSP2, PRSS22, LIPH, TJP2, TXNDC17, IER2, HMGN1, IL32, B4GALT1, MBD2, DDX5, KDM6B, ABHD2, RAN, ZCCHC17, ADNP, ZC3H12C, RIOK3, TMED3, SEPHS2, PARK7, CPM, FBL, DNTTIP2, HNRNPA2B1, RPS13, ANAPC11, SNRPE, NEURL1B, HLTF, UBALD2, PTEN, NCAPG, PIEZO1, MKRN1, TMED5, BAG3, ITGA6, CAPS, FEN1, LAMB1, PNPLA8, PRDX5, CLDN7, SLC25A36, ITGB8, ANXA1, CCNB1IP1, ARPC3, BAZ1A, PNPLA2, ADH5, CYP4B1, TXNDC16, MBNL1, RBM3, ANXA4, VSIG2, RAPGEFL1, THBS1, FRMD4B, GSR, CLDN1, MMP14, VAMP8, KIT, TNPO2, ITPRIPL2, SUMO1, PTGR1, TSPO, RPS3A, SREBF2, ZBTB7A, GTF2A1, TMX4, FAIM, CLSPN, CDK19, SERF2, SNW1, PABPC1, SLC35A3, CHD3, CENPW, STAT6, DNMT1, CASP8AP2, STOM, GPD2, ABHD11, RSRP1, BRD8, FRMD8, GOLGA8A, NPC2, CNIH2, TFCP2L1, COMMD6, ATP5IF1, NBPF1, RPL13, MAL2, SYT11, EML4, DAAM1, ZBTB18, NAP1L4, SRRM2, DNAJC3, CDC7, ENSA, ERBB3, OR2H2, NIN, NSL1, ENO1, WAC, MRFAP1, MYRF, MAP7D2, LFNG, BCL9L, SRSF7, IL33, SHROOM3, A4GALT, SMDT1, DEK, COXFA4L2, TMBIM6, TIPARP, MYO1C, FAM20B, SCHIP1, CLSTN1, CALM2, VPS28, SELENOP, MAP2, COL4A5, UQCRC1, CHGB, TMEM63B, TNFSF10, LGR4, CYP4F3, KRT6A, CDK6, PIGP, MYH14, CDKN2A, MRPL9, SEPTIN7, HDAC2, SREBF1, PPL, FDFT1, CP, ARRDC2, DDX3X, MUC13, CAMTA1, DPY30, CRP, LY6E, LTBR, HNRNPD, SQSTM1, SF3B6, GUSB, NADK, TOP2A, SERPINE1, PXN, HTATSF1, GNG4, KRT19, LDHB, GOLGA7, TOP2B, BTF3, NECTIN2, NDUFS5, MMP1, CKS2, TRA2A, PAXBP1, ELN, TRMT6, STX16, GFUS, HSPA8, SSR2, ARHGAP23, TMSB4X, F3, KLF3, FAM110C, TCP1, PRKAA1, GGA1, PRDX6, LRP5, KDM1A, NDUFAB1, UBE2C, MALL, FAR1, IFI6, TGM2, SRRM1, GPRC5A, MAPK8, CEBPZ, RPS7, CTSE, REG1A, SSX2IP, CKB, SYNGR2, INAVA, CXCL3, ARSD, MEPCE, RPL28, CDC42BPB, TNPO1, SNRPB2, ARAF, RAE1, RPS16, PFKFB3, TMC4, SGK1, COPG1, SUMO3, STMN1, ZNHIT1, MDH1, PDLIM1, POGZ, UBA1, HIP1, SRP19, LGALS4, PTPRK, CKS1B, MTMR6, DUSP6, CTNNBIP1, PCSK7, FGFR3, EPRS1, CORO2A, KRT18, SF3A2, VEZF1, KIF1A, TC2N, TMEM256, PTHLH, HSP90AB1, FAM110A, CCDC107, YWHAB, ENTREP3, RPS11, DLX2, COPS3, S100A10, ASAH1, SPINK5, RPL10A, EIF5AL1, TGFBI, SCAF11, LRRN3, SUPT16H, EFNB2, ERN1, TFAM, SUCLG1, HK2, E2F7, SPTBN1, IRS2, DCX, COX7A2, CELF3, CD74, P4HA1, RAB1B, MT1F, CFLAR, HES1, UBXN4, HDLBP, SPINT1, RPL39, TOMM22, CLSTN2, NEU1, LRPPRC, EMX2, STAT3, ROBO1, GNG2, UPF3B, AHNAK, RTKN2, MGST3, ISG15, DNAJA4, HACD2, DLX5, DNAJB4, UNCX, HNRNPUL1, PTPRF, DSTN, MAF, SPARC, RAB3IP, CD151, NDUFAF4, SMARCC1, UCP2, SRSF10, EPB41L1, MELK, FXR1, SARAF, SS18L2, GMPS, GSN, CDC5L, ACBD6, HP1BP3, SLC2A1, PGM2, EXOSC10, H4C3, COL6A1, CD2AP, SCCPDH, RPL22L1, LYZ, COPS6, BHLHE40, CALB2, ACTL6B, XBP1, SCG3, ERH, DHX29, MARCKSL1, DBF4, LMAN2, EIF2AK2, MINK1, LMO7, YRDC, TMEM87A, CAMLG, CD44, SPG21, GMDS, BRK1, MSMO1, LRRC8B, CDKN2C, POLR2L, COL7A1, LASP1, TMEM45B, ENAH, GRB10, PRCC, SERPINH1, CEP57, H2AX, RUFY2, PIM1, UGDH, MCM2, SPOCK1, ERO1A, CMTM6, LRP10, HBEGF, MYT1L, CDH11, PSMG1, PPIH, CYFIP1, CCT6A, TMED10, CTSS, AP1G2, HNRNPA1, CD63, SOCS4, PLA2G12A, QPCT, KRT16, DHPS, COXFA4L3, TKT, TPX2, FSCN1, GPX1, ADD2, SVBP, PPFIA1, ARRB2, NRARP, CSTB, TES, TMEM18, ASNS, DUOX2, KYNU, AMD1, ACOX1, PPM1G, RNF19B, NOA1, ITM2C, MACO1, KRT7, IDH1, KHDRBS1, RCC2, EPS8, MYH9, PHC1, SNRPD2, AKAP13, TXN, RIF1, RETSAT, ATP6V1G1, NFKBIA, S100A9, CIRBP, TAX1BP3, SIRT7, PSCA, PCMT1, CYP3A5, COX4I1, GNL2, ARHGEF12, PERP, YWHAQ, ARPC5, CYP26B1, CXCL16, BKGD, IST1, DHCR24, TCEA3, LPIN2, IRF6, NSA2, ORMDL2, REEP1, CCT2, ACTN1, LTBP3, ATF4, MATR3, TSPYL4, UBE2K, SAE1, TCN1, RPL11, MGST1, CLIC1, CD47, CSRP1, TFAP2C, TPR, GGCT, ANKRD11, LBR, RBM12, NOP56, MAN1A2, CNBP, SLC38A1, RNF168, ACKR3, MAPRE1, YY1, TNIP1, PPP1R14B, LSM14A, DAPL1, ST3GAL5, CCNL2, PPP1R15A, RHOV, PDZK1IP1, EIF2AK1, CRYZ, S100A14, FOXJ3, RPL36, SLC7A5, KRT81, RIPPLY3, FOSB, RPS26, FUBP1, PLLP, SERTAD4, AZGP1, TNFAIP2, PSMD7, UQCRQ, ARL6IP5, KMT2E, ATP5PF, CHORDC1, SERPINA3, SFTA2, RPL26, CCND1, DUSP23, PCNT, RIMS2, TBCA, SLC39A1, SH3RF2, CPD, CFAP298, TMEM45A, CBFA2T2, UBE2D2, KAT7, DHRS3, PAX4, SMC6, EPB41, ERF, FAM133B, ATP5PO, AGR2, ATP1A1, DSC2, BUB3, PLS1, OCIAD2, KIF13B, CHP1, DDIT4, AP3D1, LGALS9, NHERF1, TARDBP, LPCAT3, SPC25, CROT, ABCG1, CNN2, TM9SF3, TSPAN6, PXDC1, AKR1B10, TIAM1, AGRN, HES6, TRIB3, GPX2, RTCA, ACAA1, KIF13A, AHNAK2, GREM1, ACTL6A, DAP, ICA1, ABI2, SUMO2, TP73, CYB5R1, TTLL7, KRT5, CHCHD2, GNAI2, YTHDF2, PHIP, PPP4R1, TMEM259, KPNB1, NUPR1, HSP90B1, PRSS8, KIFC1, OLFM4, NFKBIZ, MDM2, NFE2L1, FAM204A, EIF5A, CLDN10, LMAN1, MGLL, PPFIBP1, KIAA0930, SNN, TEAD1, CD164, ZNF326, KRTCAP3, PLEKHA5, ATP5MC2, AQP3, MT2A, SHROOM1, PRPH, DHTKD1, AHI1, KIF5C, JPT1, ERBB2, PKP3, MCM4, GSTK1, AKR1C1, TRAF3, SERPINB5, RBBP7, RAD21, MTF2, TBCC, MYO1D, WBP2, ATP1B1, GNB2, TPT1, L1CAM, CCT5, VPS26C, CFAP36, N4BP2L2, PARP14, SERPINB1, NKX2-2, MKNK2, CSTA, ARL6IP1, ALYREF, GOLGA3, CAPNS1, VPS13C, NOP10, CTSC, DNAJB9, XPO1, MRPS33, GOLGB1, TM7SF3, RBM5, AP5M1, RPL9, NR4A2, PRPF38B, AIDA, TPP1, ZFYVE21, ZNF302, ZIC5, NSD3, BIRC3, TMSB15A, APLP1, ZC2HC1A, CAPN1, PSIP1, SPTAN1, MCUR1, CAST, ATG4B, WSB1, CDC6, RBBP5, PBRM1, AMOTL2, NRIP1, CKAP2, RPS27L, UQCRHL, TULP4, CD109, ITPR3, RRM1, CNTNAP2, IGSF9, NCOR2, CDC50B, ZRANB1, NQO1, SLC25A33, SERPINA1, TSPAN8, TPM3, ALDH3A2, REV3L, PKMYT1, PHF14, EIF3A, PLEKHB2, NECTIN1, PFDN5, GABRP, ARMCX1, DNM2, RBBP8, HNRNPM, RPL10, DLL3, EFNA1, IRF1, ARLN, TRA2B, YAP1, ADAMTS1, DNAJC9, ATP5MG, MANF, C2orf69, TIA1, ZC3H6, CWC27, TTC3, CCSAP, COMT, CHMP4B, CCNF, HNRNPDL, ACTN4, ALDH1L1, RASSF6, DYNLL2, JUND, ZNF33A, RACK1, NDRG1, CEBPB, RNF213, EEIG1, PCP4, UBXN2A, TIPRL, SLC12A2, CSDE1, ADGRL1, FAM3C, ENO2, RGS16, H3-3B, USP1, GPSM2, RASSF7, CGN, HMGA1, NUSAP1, DLL1, NUDT15, TNS1, RPS25, SEPTIN9, FNBP1L, FAM13A, ELF2, HNRNPA3, ZIC2, SRSF3, IQGAP1, STEAP3, JUNB, SOD1, CEACAM1, PGRMC2, MORF4L1, WBP11, GKAP1, CAPN5, FTL, HSPB1, STARD3NL, SDCBP, LDLR, MYDGF, ELAPOR2, NFE2L2, ZBED11, FBXO5, CTTN, CACNA2D1, TLCD3A, LSM4, PLK2, BCAP31, SCP2, PKM, COX7A2L, FOSL1, DESI2, CNOT12, CDV3, NR2F2, HNRNPR, RRBP1, TRMT5, TOPBP1, C11orf58, TMED9, RHOBTB3, POU3F2, SEMA3F, MIDN, FAM161A, HPGD, ARG2, DYNLL1, CXCL2, RPS3, FNDC3B, ITPRID2, IPO9, BCL7A, RHOC, KIF11, ZNF714, NDUFA1, CDKN1A, JAKMIP2, BMP2, PAX6, MRAP2, ARL4D, UBA2, MOAP1, GPI, AKR1C2, SEC62, SCAF4, OVOL1, SHFL, GNG12, HMGB3, ASPM, UQCRH, TST, ATXN10, SF3A3, LMNA, TGIF1, UBA52, YBX3, KMT2C, GALNT1, ARID1A, RIMS3, MESD, RPL22, S100A6, SAP30, S100P, RXRA, NSD2, CAPG, ARHGEF2, MSH2, EYA2, MT1X, ALDH2, WDR45B, CMPK1, ARF4, FYTTD1, HHEX, MECOM, EIF3K, ADM, BAZ2B, PPIB, ZNF428, CDKN1B, LAMB3, H2AJ, MCM3, CD9, TMEM14A, TMEM208, DUSP14, CEACAM6, TMED4, PGK1, PLEC, CCN1, RAB38, MAP1B, RPS5, FXYD6, GRN, EBF3, LAMA5, MUC5B, OSMR, CD46, MRPS6, ETNK1, RPL6, EDN1, BEX1, EXOSC9, CTSH, RPLP1, U2AF2, EDF1, HIF1A, ARL3, TINAGL1, GPAT4, NEUROD4, RPS14, ATP1A3, NASP, SLC20A1, PHF13, UGCG, PARP1, COX5B, HNRNPH3, RRM2, P4HB, NUCB2, CELF1, NUCB1, ITSN2, AKT1, TMEM176A, TM4SF1, RBM6, TCEA1, TMEM219, DNAJC15, PLD1, SH3YL1, ACAT2, DNAJC10, JUP, MYL12A, AKR1C3, CXCL17, BACE2, DYRK1A, TSPAN5, RANBP1, CAPRIN1, DUSP11, PTN, NT5DC2, ASPH, LMNB1, CEP170, SGCE, PTP4A2, TBPL1, SLC37A4, RRAS, SMIM22, MKI67, LBH, VMP1, FLNA, KPNA2, LZIC, DHX15, TMEM54, MCMBP, MRPL33, SDC2, RPL37A, EIF4G1, TRAM1, SLC7A8, ID3, MCM7, MIF, EZH2, SYNCRIP, ANP32B, TCF19, RPL8, RNASET2, C1S, GPRC5C, CCT8, SLC7A11, UBE2N, NHLH2, RBM17, SSRP1, NMNAT2, ILF2, PDLIM5, RBMX, IMPA2, CKAP4, ITM2B, COTL1, HBP1, CDK2, DDAH2, PCSK1, IRF3, HINT3, PCNA, BEX2, SSU72, NR1D2, RNF187, ACP1, ASCL1, PLIN3, DACH1, SOD2, ZNF532, EEF1A1, GNG5, SMIM24, SACK1H, ITIH2, INSIG1, SLC25A5, SRC, CCDC88A, TOB1, MAOA, KLF5, RTRAF, LAMP1, KIF5B, YBX1, CHD2, SEC61G, SELENBP1, GMNN, STC1, DSP, GCLC, LUC7L2, SQOR, STRAP, ADD3, CREB3L1, TFF2, MEX3A, SLC3A2, RPAIN, CALM3, GOLIM4, RPS2, VPS37B, APRT, SMC4, KIDINS220, CHMP1B, RPL34, NBL1, DPYSL2, SCAMP2, SLC3A1, XRCC1, NHSL3, TNFAIP3, BEX3, SDC1, GPX4, MPRIP, SMG7, PPDPF, ACADM, MTPN, RPL35, RTN1, CES2, RPL5, CTSB, PRRG4, ABCC3, LENG8, TP63, TMEM163, FAT1, AHR, SERPING1, FA2H, ANPEP, MISP, TOMM7, DUT, TNS4, KLF10, ZNF664, EPS8L2, TUBA4A, LMO2, CUTA, SMPDL3A, CBX4, YIPF2, GET1, PRKCD, EBF1, PGD, FAM120A, DDX1, ABCC5, MAFG, ZFP36, CITED4, RBM47, NUCLEOLIN, ZBTB7B, XRCC5, TM4SF4, PIK3R3, DPYSL5, NFIA, RPA1, CABYR, FAM111B, IPO7, SYTL1, NFATC4, TTLL12, RAP2A, EPB41L2, ERRFI1, RAB25, VDAC1, PTMA, ATP2B1, CYSTM1, SLC1A1, POLR1D, RNF182, ATL1, G6PD, CERK, JAG2, HMGB2, TMC5, ING3, LPXN, CAPZB, ELOB, CEBPD, AKR1C4, GSTA1, PDIA3, DIAPH1, SMARCA4, INSM1, UPK1B, AP2M1, PPP1R18, ITGB3BP, BCL11A, PSMB2, TCF4, YPEL3, NPNT, PALLD, NONO, H2AZ1, STING1, CACNA1A, LDHA, PLXNB1, SEMA3C, ZDHHC7, SLC30A1, SNRPC, HRAS, TPM1, NHSL2, BAZ1B, C1R, SAMD1, CANX, SKAP2, CLDN11, AADAC, HEXIM1, GATAD2B, RAB11FIP2, SLC5A1, LAMTOR4, RAP1GDS1, HNRNPH1, WASF2, APMAP, GADD45A, ARPC4, RPS15, LYPD3, SSR4, GART, CAVIN1, ATF5, MLF1, NPTN, DCK, RFC1, TAGLN2, LRP1, C12orf75, IFITM2, EMP1, NCOR1, NOTCH3, KMT5C, BLVRB, CENPV, AGAP1, EPS8L1, GFPT1, DYNC1LI1, ALB, FAF1, PIM3, CSNK1D, TUBA1B, UBR7, LNPK, TTL, CAV2, CCNL1, CA2, NARS1, ZFP36L2, RALBP1, NIBAN1, CSPP1, CASZ1, PPP1CA, SLC44A4, RNF128, ATP8A1, SURF4, DCAF12, ACADVL, S100A16, SLC6A8, YWHAH, MTDH, ATP1B3, TUBB2A, EZR, TRNP1, ASF1B, PPIF, CBX3, NEDD4L, CANT1, RNF130, CNDP2, TRMT112, RGS12, VILL, MGAT4B, MAD2L1, CHMP4C, MYO1B, CPE, CDC42EP4, PON2, PACSIN2, EIF1AX, PPP1R13L, ZNF706, NAP1L1, EEF2, DDR1, LPGAT1, SLPI, CACYBP, ZNF385A, CTSD, SRSF1, UBE2H, TAOK3, SOX7, UCHL1, HSPB8, MEST, APLP2, FXYD5, ELAVL4, ZNF92, RBM8A, TM9SF2, TNFRSF10B, SEMA4B, TMEM176B, ARF6, KLK10, SNRPF, IER3, RPL27, ZNF451, TIMELESS, RAI14, TXNRD1, HMGN3, SDF4, NME4, JAG1, GPRC5B, ITPKC, AJUBA, NAMPT, QSER1, EFNB1, SH3BGRL2, UGT2B15, ZNF22, HMGN2, TNFRSF1A, PDXDC1, RGMB, ALDOB, RHEB, S100A2, XRN2, MEAF6, MMP2, GDF15, BZW2, SERINC2, ID4, HSPA1B, TUBA1A, CBR1, SPP1, CEP15, PLAAT4, GAK, PADI3, IGFBP3, SCGB3A1, PYGB, UXS1, UBE2T, PFDN2, GJB1, TCF7L2, RBP1, IRF2BP2, NAB2, SUN1, RPS27, EIF3B, SLC44A2, WTAP, DEDD2, DEGS1, EIF4A2, SNRPG, FOSL2, ID2, EPHB2, SAT1, AKR7A2, ANKRD65, SGMS2, IPO5, HOXB5, HOXB7, DHFR, GADD45B, HPRT1, GNAS, BSG, PPP4C, LAMA3, KIF2A, CHTOP, ALDOA, CYB5R3, NDUFC1, GM2A, CSE1L, FCGBP, TRAK1, AKT3, LIMA1, HOOK2, MYL12B, LAD1, XPOT, SRP14, CDCA8, TMEM183A, TIMP1, ITSN1, PLAUR, HNRNPAB, CFH, CELSR1, CIB1, TUBB2B, C6orf62, TMEM205, MLLT11, GRIN2D, UTRN, DPYSL3, SPSB1, NAV1, FABP5, HMGCS1, IFI16, RASD1, PMEPA1, GCLM, SRGAP3, ARPC2, UNG, CDC25A, EIF4EBP2, ZMYM5, CCT4, CYB5A, ZNF703, SPINK1, FXYD3, UBE2R2, SFSWAP, NPPC, OAZ1, HAT1, TIMM17A, EHF, FNDC5, RPS23, NELFE, KIFAP3, STMN2, CASC3, ZNF644, MVP, SH3BGRL3, RPL32, TNFRSF12A, NUP50, LSM2, TOLLIP, ONECUT2, LRRFIP1, CPSF4, ITGAV, SH3GLB1, FUS, TSKU, DRG1, MACROH2A1, TPRKB, FUT3, ANXA2, SINHCAF, UFD1, SUZ12, MPST, TRIM47, PNRC1, SACK1A, ADAM10, PTPN14, MYO6, SON, LAPTM4B, SLC25A6, NPTX2, DUSP1, TRIP10, CTDSP1, TPI1, AUTS2, ERCC5, UQCR10, CXXC5, RAB6A, HNRNPA0, SEC61B, NSG1, CDK1, MDK, CADM1, NCAPG2, SSBP2, CDKAL1, CLMB, ECHS1, LAMP2, DSG3, MYL6, ENOSF1, HSPH1, SP100, BAIAP2L1, NDFIP2, TYMS, ARPC1A, KIF1C, FOXC1, IMMP1L, RPS18, UQCRFS1, FKBP3, CHMP5, ZG16B, BCL2L1, AP1S2, TTC19, MYO5C, NUF2, CD59, ATP6V0E1, GPC1, PNP, TFPI, WSB2, STK17B, MAPK3, PLSCR1, CCSER2, CERKL, TECR, TCF25, WASF1, CLINT1, ST13, PPIA, SDC4, DHX9, USH1C, TXNIP, R3HDM4, GPX3, CIDEB, GCNT3, UBE2I, VEGFA, FRMD6, CDCA7L, AREG, NREP, PNKD, UBB, DKC1, MIS18BP1, H2AZ2, NRXN1, ATP2A2, PDIA4, FBXO32, MTSS1, SF3A1, PTGES3, CHGA, CALM1, KRT10, ACYP1, EPHA2, SYT8, MGP, CHKA, TMPO, SPATA20, CBX5, EPAS1, CRMP1, ITGB4, FYN, CYP4F11, SMAD3, PRC1, TFF3, MPHOSPH10, HELLS, MOB1A, RPSA2, RBBP4, PLS3, PTK6, PEG10, MTCH1, ARPC1B, UACA, TRIB1, GSE1, IGFBP7, BAIAP2, PDLIM7, ATP5MK, SMARCE1, ATP6AP1, SLK, SMC1A, PVALB, GUK1, CST3, SLC22A23, EGR1, TACSTD2, PTTG1, LGALS3, SCPEP1, KRT8, CLGN, SFPQ, NEB, SRP9, TIMP3, SCNN1A, PLXNB2, C12orf57, HSD17B2, PPP1CC, MYO1E, TMSB10, MCM6, DUOXA2, NANS, MYC, BCLAF1, MSH6, VGF, HNRNPC, MMP7, MCUB, DAZAP2, ID1, CASP2, ILF3, LTN1, RO60, SCGB1D1, RAD51AP1, LSM5, FKBP2, RDH10, STK24, CKAP5, RWDD1, LIMS1, FOXP4, HDAC7, GNB1, NUP58, HSF2, SKA2, ELAVL3, IFNAR1, PATJ, RND3, PRR15L, NIBAN2, RPS8, GAP43, ABLIM1, KDELR1, FTH1, CDC42, ACAT1, SLC75A1, PDXK, RNF41, PRR13, ZC3H12A, GOLGA4, GOLM1, YWHAE, DTX3, CAPN2, SUCLG2, NUCKS1, MPZL2, ANXA10, DONSON, ADH1C, MID1, BCL6, NPDC1, PER1, HNRNPL, SNRNP25, SLC1A5, GNAI3, POLR2A, RPL18, RALA, BTG3, MARCKS, CCDC112, ODF2L, EFHD2, C6orf141, SELENOS, VASP, MRPL37, TRIOBP, SOCS3, HDGF, ALDH3B1, CXCL11, CEMIP2, SNAI2, DTL, IRF2BPL, DUSP4, PROM2, LSR, EGFR, NDUFS4, HMGB1, LY6D, TPM4, TMEM37, CTNND1, SNRNP200, NPPA, FOXQ1, SNX3, TRIP6, EXT1, GJA1, RPL29, TCAF1, CLU, QSOX1, SGCB, LPAR6, MEX3D, ZNF574, INA, ADCY1, ELF1, LPP, RPS15A, PCBP2, DNMT3A, ZYX, TMT1A, VASH2, PRSS23, PRPF40A, RAB2B, IFNGR1, SLC25A37, RPS12, MACF1, SOCS7, PDCD5, VAPA, SMAD5, ITGB1BP1, MAST4, CAPN12, B2M, SSH3, PHLDA2, UBE2S, POU2AF1, ITGA3, REEP4, TSPAN13, DECR1, PLAT, SLC40A1, GALE, LTAP1, CRACR2B, COL1A1, ADAM28, FHL2, ATXN7L3B, APOL1, RPS28, ZKSCAN1, ALDH3A1, SLC1A4, RFC4, SSBP1, PHGDH, RPS24, MAD2L2, RAB11FIP1, CD82, IGFBP4, ING1, RBM22, FAT2, TENT5A, CPSF3, PIK3R1, MAP1LC3B, BLCAP, TMEM63A, ERGIC1, MAP7, CDC37, SMC3, MTHFD2, BAG1, HINT1, GALNT7, CCNE2, S100A11, IER5, RTN3, TNPO3, HTATIP2, DDX50, LRATD1, PITHD1, BTG2, HNRNPU, SLC39A7, SUCO, ANXA11, CNOT6, TSPAN1, YPEL5, SKI, TFF1, PREP, AKR1B1, HEXB, KLF7, AKIRIN1, TAPBP, CES1, ELF3, RNH1, USP39, POP7, VNN1, CRABP2, ABRACL, WFDC2, RPS4X, LTB4R, CDH1, DUSP5, CAV1, RPS21, PCDH7, CENPF, BAIAP2L2, KRT15, LLGL2, COCH, MUC3A, PRKX, NOP53, RBMS1, ITGB6, TFG, FAM3D, NUDT5, GALNT3, DGKA, ATF3, FBXO45, CHCHD3, WDR91, ITGB5, SERPINB6, SRSF2, ANKRD12, TALDO1, PTPN12, TRAF4, DST, CXCL1, CCNI, SPATS2L, KLHL21, NIPSNAP2, AKAP1, GC, HM13, PCLO, BCAS2, DUOX1, HGS, LIG1, EEF1B2, NPTXR, ARGLU1, COPB2, APOL2, SET, TNFRSF21, PTMS, BRWD1, COXFA4, MGST2, ALDH1A1, CSTF3, MTUS1, GJB2, SMNDC1, GRK2, ISYNA1, KIF3A, PBX3, RDX, SLC38A2, RAB7A, USP16, NOLC1, TSPAN3, PLPP2, GRINA, NCOA7, SEC63, NDUFB11, LANCL1, COL3A1, TBCB, GLUL, CLDN2, CDKN2D, RMND5A, LAMC2, TFDP1, PLPP5, PFN1, DEFB1, TMEM97, RNF11, IFI27, ESD, ZWINT, RPL13A, BCAS1, CD24, SERBP1, SUB1, SHISA5, H3-3A, PRDX1, LGALS8, TSC22D3, CLCF1, ATP6V1E1, UBC, GNAI1, RANBP9, NEDD9, RPL21, CBX1, MARCHF5, ANP32E, SEL1L3, NDUFB2, PPP2R5E, LHX2, NUDT21, ACLY, MIMS2, BLMH, GOLGA2, RCN1, NEUROD1, SLC16A1, HNRNPA1L3, NFYA, CXCL8, TRIM33, GRPEL2, CLCA2, TCIM, RHEX, FAM174C, ULK1, CD55, PTBP2, RYBP, RAP2B, FLNB, EXOC5, SRRT, STXBP6, LANCL2, CYCS, KIF1B, EIF6, DBN1, NPM1, NFIB, BOD1, ZBTB21, GDI2, NHLH1, COL1A2, SYT4, CDH3, GCC2
